Gene lists read by software from the paper's tables and supplementary files (Rummagene). Names were converted to human gene symbols, whatever the organism studied; row order is not kept.

Genes (8): FCRL5, TOX, MZB1, DDR2, FEZF1, POU5F1B, CACNA2D1, DLX6
Column: 12957_2021_Article_2196.nxml--Unnamed_0
Caption: before and after the secondary structure correlation adjustment are shown in Table 1, Table **2**  Adjusted correlation (threshold = 0.9)POU5F1BDDR2FEZF1MZB1TOXCACNA2D1FCRL5DLX6

Paper: PMC8035745
